Paper: PMC7043643
Gene lists read by software from the paper's tables and supplementary files (Rummagene). Names were converted to human gene symbols, whatever the organism studied; row order is not kept.

Column: mv-v26-36.nxml--Antibody
Caption: glial fibrillary acidic protein (GFAP) and vimentin to distinguish astrocytes from other cell types (**Table 1**)  Primary antibodies ued in the studyEP1EP2EP3EP4GFAPVimentinEGFRCOX-2iNOSβ-tuibulin
Genes (6): PTGER4, GFAP, PTGER3, EGFR, PTGS2, PTGER1
